Source: Rummagene, which extracts columns of genes from supplementary tables. Genes are given as human symbols even where the study used another organism, and not in the table's order.

Genes (243): ACOX1 ACTB ACTG1 AGT AKT1 AKT1S1 ARAF ARRB1 ARRB2 ATG12 BCL2L1 BCL6 BECN1 BIRC2 BIRC3 BRAF BRCA1 BTK CAMK2A CAMK2B CAMK2D CAMK2G CCND1 CD40 CD40LG CDC42 CEBPB CFTR CHUK CREB1 CREBBP CTNNB1 CYLD DAXX DGKA EDA2R EGFR EP300 ERBB3 FN1 FOS FOXO1 FOXO3 GABARAP GABARAPL1 GABARAPL2 GNAI1 GNAI2 GNAI3 GNAQ GNAS GNB1 GNGT1 GNGT2 GRB2 GSK3B HDAC1 HDAC2 HIF1A HRAS HSP90AA1 HSPA8 IFNG IFNGR1 IKBKB IKBKG IL12B IL12RB1 IL13 IL2 IL23R IL2RA IL4 IL6 IL6R IRAK1 IRAK4 IRS1 JAK1 JAK2 JUN KRAS LAT LCP2 LPAR2 LTA LTB LTBR MAP1LC3A MAP1LC3B MAP2K1 MAP2K2 MAP2K4 MAP2K7 MAP3K1 MAP3K11 MAP3K14 MAP3K5 MAP3K7 MAP4K1 MAP4K4 MAPK1 MAPK10 MAPK11 MAPK14 MAPK3 MAPK8 MAPK8IP3 MAPK9 MAPT MDM2 MECOM MLST8 MTOR MYC MYD88 NCOR1 NFATC2 NFKB1 NFKB2 NFKBIA NOS2 NRAS PARD3 PIAS3 PIK3C3 PIK3CA PIK3CB PIK3CG PIK3R1 PIK3R4 PIK3R5 PIK3R6 PLA2G10 PLA2G12A PLA2G12B PLA2G1B PLA2G2A PLA2G2C PLA2G2F PLA2G3 PLA2G4A PLA2G5 PLA2G6 PLAAT3 PLCB1 PLCB2 PLCB4 PLCE1 PLCG1 PLCG2 PLD1 PLD2 PPARA PPARG PPP2CA PPP2CB PPP2R1A PPP2R1B PRKAA1 PRKAA2 PRKAB1 PRKAB2 PRKACA PRKACB PRKACG PRKAG1 PRKAG2 PRKAG3 PRKCA PRKCB PRKCE PRKCG PRKCZ PTGS2 PTK2 PTK2B PTPN11 RAC3 RAF1 RAP1A RAP1B RASA1 RELA RELB RGL1 RHEB RHOA RIGI RIPK1 RPS6KA1 RPS6KB1 RPTOR SHC1 SIN3A SKP1 SMAD2 SMAD3 SMAD4 SOCS3 SOS1 SRC STAT1 STAT3 STAT5A STAT5B STAT6 SYK TAB1 TAB2 TAB3 TBL1X TBL1XR1 THEM4 TICAM1 TLR4 TNF TNFRSF11A TNFRSF13B TNFRSF13C TNFRSF17 TNFRSF1A TNFRSF1B TNFSF11 TNFSF13 TNFSF13B TNFSF14 TP53 TRADD TRAF1 TRAF2 TRAF3 TRAF5 TRAF6 TRIM25 TYK2 ULK1 ULK2 YWHAB YWHAE YWHAH YWHAQ YWHAZ
Column: 40246_2025_801_MOESM1_ESM.xlsx-Table_S13-Table_S13_Pathway_crosstalk_gene_members_and_functional_modules_Prioritization_scores_are_shown_for_each_pairwise_comparison; 40246_2025_801_MOESM1_ESM.xlsx-Table_S17-Table_S17_Prioritization_map_of_pathway_crosstalks_across_all_pairwise_comparisons_Genes_were_clustered_with_the_supraHex_package

Paper: PMC12297686
